Paper: PMC7150196
Source: Rummagene, which extracts columns of genes from supplementary tables. Genes are given as human symbols even where the study used another organism, and not in the table's order.

Column: main.nxml--Unnamed_0
Caption: major subfamilies based on cysteine signature motifs: the C, CC, CXC, and CX3C families (**Table I**)  Chemokines and chemokine receptorsC familyCC familyCCL2CCL3CCL4CCL5CCL6CCL7CCL8CCL9CCL11CCL12CCL13CCL14CCL15CCL16CCL17CCL18CCL19CCL20CCL21CCL22CCL23CCL24CCL25CCL26CCL27CCL28CXC familyCXCL2CXCL3CXCL4CXCL5CXCL6CXCL7CXCL8CXCL9CXCL10CXCL11CXCL12CXCL13CXCL14CXCL15CX3C
Genes (36): CCL11 CCL13 CCL14 CCL15 CCL16 CCL17 CCL18 CCL19 CCL2 CCL20 CCL21 CCL22 CCL23 CCL24 CCL25 CCL26 CCL27 CCL28 CCL3 CCL4 CCL5 CCL7 CCL8 CXCL10 CXCL11 CXCL12 CXCL13 CXCL14 CXCL2 CXCL3 CXCL5 CXCL6 CXCL8 CXCL9 PF4 PPBP
